Paper: PMC2920072
Source: Rummagene, which extracts columns of genes from supplementary tables. Genes are given as human symbols even where the study used another organism, and not in the table's order.

Column: tpj201056a.nxml--Gene_symbol
Caption: genes in the KNN model are several genes known to be related to neuroblastoma (**Table 6**)  Differentially expressed genes predictive of neuroblastoma event-free survivalPDE4DIPRP13-102H20.1LOC388002AMIGO2NTRK1PKIBEPHA5CENPACENPFSCG2TWIST1CDH6BMP7LOC285878HS6ST3NXPH1MND1SLCO4A1PMP22MAD2L1CUTL2PCOLCE2EBF1NEK2TMEFF2CNTNAP2HOXC9PGM2L1FAM70AXKR4
Genes (27): AMIGO2, BMP7, CDH6, CENPA, CENPF, CNTNAP2, CUX2, EBF1, EPHA5, HOXC9, HS6ST3, MAD2L1, MND1, NEK2, NTRK1, NXPH1, PCOLCE2, PDE4DIP, PGM2L1, PKIB, PMP22, SCG2, SLCO4A1, TMEFF2, TMEM255A, TWIST1, XKR4
